Source: Rummagene, which extracts columns of genes from supplementary tables. Genes are given as human symbols even where the study used another organism, and not in the table's order.

Genes (5): SLC2A2, PCSK1, HNF1A, PCSK2, PDX1
Column: KISL_A_2361996_SM0668.docx-1-Target_Name

Paper: PMC11152096
